Source: Rummagene, which extracts columns of genes from supplementary tables. Genes are given as human symbols even where the study used another organism, and not in the table's order.

Genes (42): TDRKH, CCNA1, SLK, TRIM27, LHFPL3, C9orf57, SPINK4, PCDHA10, ACOT9, KCNF1, UGT2B10, MFN1, REG1A, CCNB1IP1, COX17, MRPS18A, ZFHX2, NUF2, MYT1, PEX2, RPA4, CD163L1, ZNF525, OR10Z1, PHACTR1, WDR75, NFXL1, BMP10, NMBR, PDE4A, PLPPR5, AIRE, C3, UBXN4, CHD3, KIF7, PRKACB, PIK3C2A, SNCA, THUMPD3, HSD17B11, PCDHA9
Column: 41598_2018_Article_28813.nxml--Gene_Symbol
Caption: 54 genes showed common methylated expression patterns in the seven aldehydes exposure group (Fig. **3**)  Commonly methylated genes of seven aldehydes exposed-A549 cell compared to vehicle control with 3.0-fold change and p-value < 0.05C3ZFHX2TTTY5CCDC21;CEP85GJA9-MYCBPPRKACBLPPR5TDRKHOR10Z1NUF2KCNF1C2orf61; STPG4BMP10REG1AMIR128-1UBXN4WDR75THUMPD3COX17MFN1NFXL1UGT2B10IGJ;JCHAINHSD17B11SNCAMIR583PCDHA9PCDHA10PHACTR1HIST1H2BETRIM27MRPS18ANMBRLHFPL3PEX2SPINK4SLKPIK3C2ACD163L1PRH1-PRR4CCNA1CCNB1IP1C14orf104; DNAAF2C14orf166B; LRRC74ACSNK1A1P1KIF7CHD3PDE4AZNF525C20orf191; NCOR1P1MYT1AIREACOT9RPA4C9orf57

Paper: PMC6043580
